Paper: PMC10863038 (part 1 of 2)
Source: Rummagene, which extracts columns of genes from supplementary tables. Genes are given as human symbols even where the study used another organism, and not in the table's order.

Column: media-1.xlsx-Table_3-Target_Genes_Perturb-seq
Genes (11): GPAM, ILRUN, LYPLAL1, NCKIPSD, PNPLA3, PPP1R3B, RBM6, TNKS, TRIB1, VKORC1, WDR6

Column: media-1.xlsx-SupplTab6_ClusterDEG-gene
Genes (155): ACSL1, ACTB, ACTG1, ADH1B, AKR1C1, AKR1C2, ALB, ALDH1A1, ALDH2, ALDH7A1, AMBP, AMD1, APOA1, APOB, APOC1, APOC3, APOE, APOH, ARL6IP1, AZGP1, C3, CALD1, CCDC80, CCNB1, CD24, CDC20, CDKN2B, CDKN3, CENPF, CENPU, CES1, CHI3L1, CHST9, CIRBP, CKS1B, CKS2, CLSPN, CLU, CPD, CSKMT, CXCL13, CYB561A3, CYP3A4, CYP3A5, CYP4B1, DCN, DDIT3, DDIT4, DEK, DKK1, ECHDC3, EGLN3, ERN1, FBXO32, FGA, FGB, FGG, FN1, GATM, GDF15, GLRX, GPAM, GPM6B, GPX3, GSTA1, GSTA2, H1-4, H2AC11, H2AZ1, H2BC15, H4C3, HES1, HLA-B, HMGB2, HMGN2, HMMR, IGFBP4, IGFBP7, JUN, KCNB1, KDR, KPNA2, LGALS1, LIN7B, LUM, MAOA, MDM2, MKI67, MKNK2, MME, MT-ATP6, MT-ATP8, MT-CYB, MT-ND2, MT-ND3, MT-ND4L, MT1X, NFKBIA, NUCB2, NUSAP1, ORM1, ORM2, PAGE2B, PCLAF, PCNA, PDZK1IP1, PEG10, PHGDH, PIK3R3, PLCG2, PLK2, POSTN, PPP1R10, PPP1R16A, PRSS23, PTGR1, PTMA, PTTG1, RBP4, RDH5, RND3, RORB, RRM2, S100A2, S100A9, SAA1, SAA2, SELENOP, SERPINA1, SERPINE1, SLC3A2, SLC7A7, SOX4, SPANXB1, SQSTM1, STMN1, SULT2A1, TF, TIMP1, TLE4, TNFRSF11B, TOP2A, TPX2, TSC22D1, TTR, TUBA1B, TUBA1C, TUBA4A, TUBB, TUBB4B, TYMS, UBB, UBC, UBE2S, VTN

Column: media-1.xlsx-SupplTab7_DiffDEG-Gene
Genes (1514): A1CF, AASS, ABCD2, ABLIM1, ACAA1, ACADL, ACADVL, ACAT2, ACKR3, ACO2, ACOT9, ACSL1, ACSL3, ACSL4, ACSL5, ACSM2A, ACSS2, ACTA2, ACTB, ACTG1, ACTL8, ACTN1, ACTN4, ACTR3, ACYP2, ADAM12, ADAM15, ADH1B, ADH5, ADI1, ADISSP, ADK, ADSL, ADSS1, AGPAT2, AGT, AGTRAP, AGXT, AHNAK, AHR, AIMP2, AK1, AK3, AKAP12, AKR1B10, AKR1C1, AKR1C2, AKR1C3, AKR7A2, AKR7A3, ALB, ALCAM, ALDH1A1, ALDH1B1, ALDH1L1, ALDH2, ALDH3A1, ALDH3A2, ALDH6A1, ALDH7A1, ALPK2, ALPP, ALYREF, AMBP, AMPH, ANAPC11, ANAPC15, ANAPC16, ANGPT1, ANK1, ANKLE2, ANKRD11, ANKRD28, ANLN, ANP32A, ANP32B, ANP32E, ANPEP, ANXA1, ANXA2, ANXA3, ANXA5, ANXA8, ANXA8L1, AOX1, AP1M2, AP1S1, AP2M1, AP2S1, APBB2, APEX1, APLP2, APMAP, APOA1, APOB, APOBEC3C, APOC1, APOC3, APOE, APOH, AREG, ARF1, ARF4, ARID5B, ARL4A, ARL4D, ARL6IP1, ARL6IP4, ARPC1B, ARPC2, ARPC3, ARPC4, ARPC5, ASAP1, ASB13, ASCC3, ASGR1, ASPM, ASS1, ATAD2, ATP1A1, ATP1B1, ATP5F1E, ATP5MC1, ATP5MC3, ATP5ME, ATP5MJ, ATP5MK, ATP5PB, ATRX, AURKA, AURKB, AXL, AZGP1, B2M, B4GALT1, BACC1, BAG1, BAMBI, BANF1, BARD1, BAX, BAZ1A, BBLN, BCKDHB, BCL7C, BEX3, BHMT2, BID, BIN1, BIRC3, BIRC5, BLOC1S2, BLVRA, BLVRB, BNIP3L, BRCA1, BRD2, BRI3, BRIX1, BRK1, BSG, BTG1, BTG3, BUB3, BZW2, C12orf75, C18orf32, C1QBP, C1QL1, C1QTNF1, C1S, C1orf122, C3, C4BPB, C9orf40, CACYBP, CADM1, CALCOCO1, CALCOCO2, CALD1, CALM3, CALR, CALU, CAP1, CAPZA1, CAPZB, CARS2, CAT, CAV1, CAV2, CAVIN1, CAVIN3, CBX1, CBX3, CBX5, CCAR1, CCBE1, CCDC107, CCDC124, CCDC167, CCDC178, CCDC34, CCDC51, CCDC80, CCDC88A, CCDC90B, CCN1, CCN2, CCNA2, CCNB1, CCPG1, CCT2, CCT5, CCT6A, CCT7, CCT8, CD109, CD151, CD163L1, CD24, CD44, CD59, CD63, CD70, CD9, CD99, CDA, CDC20, CDC37, CDC42, CDC42BPA, CDC42EP3, CDC5L, CDCA3, CDCA8, CDIP1, CDK1, CDK14, CDK2AP1, CDK4, CDKN1A, CDKN2A, CDKN3, CEBPB, CENPA, CENPE, CENPF, CENPK, CENPM, CENPV, CENPW, CENPX, CEP55, CEP70, CES1, CFB, CFI, CFL1, CFLAR, CHCHD3, CHD3, CHI3L1, CHML, CHMP3, CHORDC1, CHP1, CHPF, CHPT1, CIAO2B, CITED2, CKAP2, CKAP2L, CKAP4, CKLF, CKS1B, CKS2, CLIC1, CLMB, CLPP, CLSPN, CLTA, CLTB, CLU, CMBL, CMC2, CMC4, CMSS1, CMTM8, CNN2, CNPY3, CNTNAP2, COA5, COL11A1, COL12A1, COL4A1, COL4A2, COL4A4, COL5A1, COL8A1, COMMD4, COMT, COMTD1, COPE, COPS6, COPS8, COQ2, COQ8A, CORO1C, COX14, COX6A1, COX6C, COX7A2, COX7B, COX7C, COXFA4, CPB2, CPD, CPED1, CREB3L2, CREG1, CRIPT, CRYAB, CRYBG1, CRYL1, CSE1L, CSNK2B, CSRP1, CST3, CSTB, CTSA, CTSC, CTSF, CTSZ, CUTA, CXCL13, CYB561A3, CYB5A, CYB5R3, CYP1B1, CYP3A4, CYP3A5, CYP4B1, CYP4F11, CYP4F3, CYRIB, CYSTM1, DAPK2, DAZAP1, DBF4, DBI, DCAF13, DCBLD1, DCBLD2, DCN, DCTPP1, DCXR, DDB2, DDOST, DDRGK1, DDT, DDX21, DDX39A, DDX39B, DDX46, DECR1, DEF8, DEK, DENR, DEPDC1, DEPP1, DEPTOR, DERA, DEXI, DFFA, DGAT2, DHCR24, DHFR, DHRS3, DHRS7, DIAPH3, DKC1, DKK1, DLGAP5, DMKN, DNAJA1, DNAJB11, DNAJC19, DNAJC2, DNAJC8, DNAJC9, DNMT1, DNPH1, DPP4, DPYSL2, DRAP1, DSE, DSG2, DST, DSTN, DTYMK, DUT, DYNLL1, DYNLL2, EBNA1BP2, EBP, ECHDC2, ECHDC3, ECM1, ECT2, EDF1, EDIL3, EDN1, EDN2, EEA1, EEF1B2, EEF1D, EEF1G, EFCAB14, EFEMP1, EFNA1, EHHADH, EI24, EIF1, EIF1AX, EIF1B, EIF2AK4, EIF2S2, EIF3D, EIF3E, EIF3F, EIF3I, EIF3M, EIF4A1, EIF4E2, EIF4EBP2, EIF5A, EIF5B, EIF6, ELOB, ELOVL1, EMD, EMP2, EMP3, ENO1, ENPP2, ENY2, EPB41L2, EPHX1, EPHX2, EPRS1, EPYC, ERAP2, ERH, ERI3, ERRFI1, ERV3-1, ERVMER34-1, ETNK2, EXOSC8, EXOSC9, EXT1, EZH2, EZR, F2R, FADS1, FAIM, FAM111A, FAM111B, FAM114A1, FAM162A, FAM177A1, FAS, FBL, FBN1, FBXO22, FBXO32, FDPS, FDXR, FEN1, FERMT2, FGA, FGB, FGG, FHL2, FILIP1L, FIS1, FKBP11, FKBP1A, FKBP3, FKBP5, FLNA, FLOT1, FMO3, FN1, FOS, FOSB, FRMD6, FST, FSTL1, FSTL3, FTL, FTSJ1, FUCA1, FUOM, FUS, FXYD5, GABARAP, GABARAPL2, GADD45A, GADD45B, GADD45GIP1, GALE, GALK1, GALNT1, GALNT2, GALNT5, GAMT, GAPDH, GAS6, GATM, GBP1, GCHFR, GCLC, GCLM, GDF15, GFUS, GGCT, GGH, GINS2, GLIPR1, GLO1, GLRX, GLRX3, GLTP, GLTPD2, GLUL, GMNN, GMPR, GNAI1, GNAI2, GNAI3, GNAS, GNB1, GNB2, GNG11, GNG12, GNG5, GNPTG, GOLM2, GOLT1A, GOPC, GOT1, GPAM, GPATCH4, GPM6B, GPR137, GPR87, GPRC5A, GPRC5C, GPX2, GPX3, GPX4, GPX8, GRINA, GSDME, GSN, GSPT1, GSTA1, GSTA2, GTF2F2, GTF3A, GTF3C6, GYPC, H1-10, H1-2, H1-4, H2AC11, H2AC20, H2AC6, H2AX, H2AZ1, H2AZ2, H3-3A, H3-3B, H3C2, H3C4, H4C3, H6PD, HACD1, HACD3, HADHB, HAGH, HAT1, HDAC2, HDGF, HELLS, HERPUD1, HES1, HES4, HGD, HIBADH, HIF1A, HIGD1A, HINT2, HJURP, HLA-A, HLA-B, HLA-C, HLF, HMGB1, HMGB2, HMGB3, HMGN1, HMGN2, HMMR, HNRNPA1, HNRNPA2B1, HNRNPA3, HNRNPAB, HNRNPC, HNRNPD, HNRNPDL, HNRNPF, HNRNPH1, HNRNPH3, HNRNPK, HNRNPM, HNRNPR, HNRNPU, HOMER3, HOXC9, HP, HRAS, HSBP1L1, HSD11B2, HSD17B11, HSD17B4, HSP90AA1, HSP90AB1, HSP90B1, HSPA1B, HSPA4L, HSPA8, HSPB1, HSPB8, HSPD1, HSPH1, HYI, ID1, ID2, ID3, IDH1, IDH2, IDH3G, IER3, IER3IP1, IFI16, IFI27L2, IFI30, IFITM2, IFITM3, IFNGR1, IFT25, IGFBP2, IGFBP3, IGFBP4, IGFBP5, IGFBP6, IGFBP7, IGFL2, IGFL3, IKBIP, IL18, IL1R2, IL32, IL6R, IL6ST, IL7R, ILF2, ILK, IMPA1, IMPA2, IQGAP1, ISCA1, ISCU, ISG15, ISOC2, ITGA11, ITGA3, ITGA5, ITGB1, ITGB1BP1, ITM2B, IVD, JPT1, JTB, JUN, KANK2, KCNB1, KDELR1, KDELR2, KDELR3, KDR, KGD4, KHDRBS1, KHK, KIF11, KIF20B, KIF22, KIF23, KIF5B, KLF10, KLF13, KLF6, KLF9, KLHL24, KNG1, KNL1, KPNA2, KPNB1, KRT18, KRT19, KRT6A, KRT8, LACTB2, LAMB2, LBP, LDHA, LEAP2, LGALS1, LGALS3BP, LIFR, LIMA1, LIMS1, LIN7B, LMAN1, LMBRD1, LMCD1, LMNA, LMNB1, LPIN1, LPP, LRRC59, LRRFIP1, LRRFIP2, LSM2, LSM3, LSM4, LSM7, LSM8, LUM, LUZP1, LY6E, LYRM9, MACROH2A1, MAD2L1, MAGED2, MAL2, MALT1, MAN1A1, MANF, MAOA, MAOB, MAP1LC3A, MAP1LC3B, MAP2, MAP2K2, MAP4, MAP4K4, MAPK6, MARCKS, MARCKSL1, MAT1A, MAZ, MBNL1, MBTPS1, MCM3, MCM4, MCM5, MCM7, MCRIP2, MCTS1, MDK, MDM2, MED8, MEGF9, MESD, MFGE8, MGAT4B, MGME1, MGP, MICAL2, MICALL1, MID1IP1, MIF, MIMS2, MIS18BP1, MKI67, MKNK2, MLEC, MLLT1, MLPH, MLXIPL, MMD, MME, MMP24OS, MMP7, MOK, MORF4L1, MORF4L2, MPC1, MPC2, MRPL11, MRPL12, MRPL14, MRPL17, MRPL18, MRPL21, MRPL27, MRPL28, MRPL37, MRPL41, MRPL51, MRPS15, MRPS16, MRPS24, MRPS7, MRTO4, MSN, MT-ATP6, MT-ATP8, MT-CO1, MT-CO2, MT-CO3, MT-CYB, MT-ND1, MT-ND2, MT-ND3, MT-ND4, MT-ND4L, MT-ND5, MT1E, MT1F, MT1X, MT2A, MTCH1, MTDH, MTHFS, MTLN, MTPN, MVB12A, MXI1, MXRA7, MYADM, MYDGF, MYH9, MYL12A, MYL12B, MYL6, MYL6B, MYLK, MYOF, MZT1, MZT2A, MZT2B, NAA38, NADK2, NAMPT, NANS, NAP1L1, NAP1L4, NASP, NBDY, NBR1, NCAPG, NCBP2AS2, NCF2, NCS1, NDC80, NDRG1, NDUFA1, NDUFA11, NDUFA2, NDUFA3, NDUFAB1, NDUFAF2, NDUFAF8, NDUFB1, NDUFB3, NDUFB5, NDUFB8, NDUFC1, NDUFS6, NDUFS8, NECTIN4, NEDD9, NEK6, NET1, NF2, NFE2L1, NFE2L3, NFKBIA, NHP2, NIFK, NME1, NME2, NME4, NNMT, NOAZFP, NOL3, NOL7, NOP56, NOP58, NOPCHAP1, NPM1, NREP, NSA2, NSG1, NT5C, NTAN1, NTMT1, NTPCR, NUCKS1, NUCLEOLIN, NUDC, NUDT1, NUDT16, NUDT5, NUF2, NUSAP1, NUTF2, OCEL1, OCIAD2, ODAPH, ODC1, OGA, OLFML3, OPN3, ORAI3, ORC6, ORM1, ORM2, OSBPL1A, OSGIN1, OSTC, P4HA2, P4HB, PA2G4, PACSIN3, PAFAH1B3, PAFAH2, PAGE2B, PAICS, PAIP2B, PAK1IP1, PAK2, PALLD, PALM2AKAP2, PAM, PAPPA, PAPSS2, PARD6B, PARK7, PARP1, PAWR, PAXX, PBK, PCLAF, PCMT1, PCMTD1, PCNA, PCSK6, PCYOX1, PCYT2, PDAP1, PDCD5, PDCL3, PDE4DIP, PDGFA, PDIA3, PDIA4, PDIA6, PDK4, PDLIM1, PDLIM2, PDLIM7, PDZK1IP1, PEA15, PEBP1, PEG10, PEX11A, PFN1, PGAM1, PGLS, PGP, PHB1, PHF19, PHF3, PHLDA2, PHLDA3, PHPT1, PIAS1, PIGT, PIK3R1, PIM3, PINK1, PKM, PLA2G12A, PLAAT3, PLAAT4, PLAC8, PLAUR, PLCL1, PLD3, PLEKHF1, PLIN3, PLK1, PLK2, PLOD2, PLOD3, PLP2, PMAIP1, PMEPA1, PMF1, PNPLA2, PNPLA4, PNRC1, PODNL1, POLD2, POLR1F, POLR2E, POMP, PON2, PON3, POP7, PORCN, POSTN, PPBP, PPDPF, PPIA, PPIB, PPIC, PPIG, PPIH, PPL, PPM1G, PPM1K, PPM1L, PPP1CA, PPP1R12A, PPP1R14B, PPP1R15A, PPP1R16A, PPP1R3C, PRC1, PRDX1, PRDX4, PRDX6, PRELID1, PRKDC, PRMT1, PRMT2, PROS1, PROSER2, PRPF40A, PRPS1, PRRC2C, PRSS23, PSAP, PSCA, PSG5, PSIP1, PSMA2, PSMA3, PSMA4, PSMA5, PSMA7, PSMB1, PSMB2, PSMB3, PSMB5, PSMB6, PSMB7, PSMC1, PSMC2, PSMC3, PSMC4, PSMD1, PSMD11, PSMD13, PSMD14, PSMD7, PSMD8, PSME2, PSTPIP2, PTGES3, PTGR1, PTMA, PTMS, PTPRG, PTTG1, PUF60, PXMP2, RAB11FIP1, RAB13, RAB17, RAB2A, RAB32, RAB5IF, RABGGTB, RAC1, RAC2, RACK1, RAD21, RAD51C, RALA, RALBP1, RAN, RANBP1, RASSF4, RBIS, RBM25, RBM28, RBM3, RBM8A, RBMS3, RBMX, RBP4, RCN1, RDH5, RDX, REEP5, REXO2, RFC4, RFK, RHOA, RHOB, RHOBTB3, RHOC, RHOD, RHOU, RIDA, RNASEH2B, RNF213, ROS1, RP9, RPA3, RPL10, RPL13A, RPL15, RPL17, RPL18, RPL18A, RPL21, RPL22, RPL22L1, RPL23, RPL27A, RPL31, RPL35, RPL35A, RPL37A, RPL38, RPL4, RPL5, RPL6, RPL9, RPLP0, RPLP2, RPN2, RPS11, RPS14, RPS16, RPS17, RPS19, RPS2, RPS20, RPS25, RPS27L, RPS28, RPS29, RPS3A, RPS7, RPSA, RRAD, RRBP1, RRM1, RRM2, RSRP1, RSU1, RTN1, RTN4, RUNX2, RUVBL1, RUVBL2, S100A10, S100A11, S100A13, S100A16, S100A2, S100A3, S100A4, S100A8, S100A9, SAA1, SAA2, SAA4, SAC3D1, SARAF, SAT1, SAT2, SCG5, SCP2, SCPEP1, SDC4, SDF2L1, SDHD, SEC11A, SEC13, SEC14L1, SEC31A, SEC61B, SEC62, SEL1L3, SELENBP1, SELENOP, SEM1, SEMA3B, SEMA3E, SEPHS1, SEPHS2, SEPTIN11, SEPTIN7, SERBP1, SERINC1, SERINC3, SERPINA1, SERPINA3, SERPINA5, SERPINB6, SERPINE1, SERPING1, SERPINH1, SESN3, SET, SF3B2, SFN, SFPQ, SGCB, SGO2, SH3BGRL3, SIVA1, SKA2, SLC12A8, SLC25A4, SLC25A5, SLC25A6, SLC26A2, SLC2A4RG, SLC38A2, SLC39A1, SLC39A14, SLC40A1, SLC41A1, SLC48A1, SLC52A2, SLC67A1, SLC75A1, SLPI, SLTM, SMARCA4, SMARCB1, SMARCC1, SMARCE1, SMC1A, SMC2, SMC3, SMC4, SMIM14, SMIM19, SMIM30, SMS, SMYD3, SNAPC1, SNAPC5, SNF8, SNRPA1, SNRPB, SNRPB2, SNRPC, SNRPD1, SNRPD2, SNRPE, SNRPF, SNU13, SNX7, SOD2, SORT1, SOX4, SOX9, SP110, SPANXB1, SPANXC, SPARC, SPATS2L, SPC25, SPCS1, SPDL1, SPECC1, SPINK1, SQLE, SQSTM1, SRA1, SRD5A3, SRGN, SRM, SRP72, SRPK2, SRRM1, SRRM2, SRSF10, SRSF11, SRSF2, SRSF3, SRSF7, SRXN1, SSB, SSBP1, SSR2, SSR3, SSRP1, ST3GAL6, STARD10, STK17A, STK39, STMN1, STMP1, STOM, STXBP6, SUB1, SUGCT, SULT2A1, SUMO2, SUMO3, SURF1, SYF2, SYNCRIP, SYNGR1, SYNJ2BP, SYTL1, TACC1, TACC3, TADA3, TAGLN, TAGLN2, TALDO1, TBL1XR1, TCEA3, TCEAL4, TDO2, TENM2, TES, TF, TFAM, TGFB2, TGFBI, TGFBR2, TGM2, THBS1, THRAP3, THUMPD3, TIMM13, TIMP1, TK1, TKFC, TKT, TLN1, TM2D1, TM4SF1, TM4SF5, TM7SF2, TM7SF3, TMED9, TMEM106B, TMEM123, TMEM138, TMEM14C, TMEM160, TMEM165, TMEM18, TMEM205, TMEM230, TMEM245, TMEM37, TMEM38A, TMEM54, TMEM59, TMEM80, TMEM97, TMOD3, TMPO, TMSB10, TMSB4X, TMT1A, TMT1B, TMUB1, TNFRSF12A, TNFRSF1A, TNFSF9, TNNT1, TOB2, TOMM40, TOMM5, TOP1, TOP2A, TOR1AIP2, TP53I11, TP53I3, TPI1, TPM1, TPM3, TPM4, TPR, TPX2, TRAM1, TRAPPC1, TRAPPC2L, TRIAP1, TRIP6, TRNP1, TSC22D1, TSC22D3, TSKU, TSPAN3, TSPAN4, TSPAN5, TSPO, TSPYL2, TST, TSTD1, TTR, TTYH3, TUBA1A, TUBA1B, TUBA1C, TUBA4A, TUBB, TUBB2A, TUBB4B, TUBG1, TWIST1, TXN, TXN2, TXNDC9, TXNIP, TXNL1, TYMP, TYMS, U2SURP, UBB, UBE2B, UBE2I, UBE2L3, UBE2M, UBE2N, UBE2S, UBE2T, UBL3, UFD1, UGP2, UPP1, UQCC5, UQCR10, UQCR11, UQCRB, UQCRQ, USP1, USP53, VAMP2, VAMP5, VASP, VCAN, VCL, VDAC1, VGLL3, VMP1, VOPP1, VTN, WASF2, WASF3, WDR1, WNT5A, XRCC5, YBX1, YBX3, YIF1A, YPEL3, YWHAB, YWHAH, YWHAQ, YWHAZ, YY1, ZBTB38, ZC3H15, ZFAND5, ZFP36, ZFP36L1, ZFTRAF1, ZHX3, ZNF22, ZNF326, ZWINT, ZYX

Column: media-2.xlsx-Peturb_scMageCK_DReg_C6orf106-DE_Genes
Genes (594): ABCD3, ABHD17B, ABHD18, ACADSB, ACADVL, ACBD3, ACYP2, ADAR, ADD1, ADIPOR2, AFAP1L1, AFG3L2, AFTPH, AGAP9, AKAP8, AKAP9, AKIRIN1, ALDOC, ALG5, ALG6, ALS2, ANKRA2, ANKRD12, ANKRD17, AP3D1, APOOL, ARCN1, ARFGEF1, ARFGEF2, ARGLU1, ARHGAP5, ARHGEF12, ARHGEF6, ARID4B, ARMC1, ARMH4, ARSF, ASAP3, ASPA, ATF7IP, ATG7, ATL2, ATMIN, ATP1A2, ATP5F1A, ATP5MC2, ATP5PB, ATP6AP2, ATXN3, AUH, AZI2, BAZ1B, BBX, BCAR3, BCL2L13, BEND7, BLTP1, BLVRA, BORCS6, BPNT1, BPTF, BRD4, BRD8, BRPF3, BTG1, C1RL, C1orf35, C6orf62, CALCOCO2, CALM3, CAMLG, CAND1, CAPRIN1, CARD8, CARM1, CASP8, CBX1, CCDC174, CCDC32, CCDC57, CCDC88A, CCT4, CCT8, CD109, CD276, CD46, CD82, CDC25B, CDC42, CDH2, CEBPZOS, CEP164, CEP295, CEP350, CEP43, CEP76, CERS6, CFDP1, CFL2, CHID1, CHMP2B, CHMP5, CHPT1, CLBA1, CLCN3, CLCN7, CLPTM1, CMIP, CMTM6, CNOT10, CNOT2, COPB1, COQ4, COQ8B, COX19, CPNE3, CREG1, CRK, CSNK1E, CTBP1, CTSH, CWC25, CYP27A1, DBP, DDX24, DDX28, DDX3X, DDX52, DENND11, DGCR2, DHX16, DHX38, DIPK1A, DIS3L, DLST, DNAJB6, DNAJC17, DNM1L, DNPEP, DPF2, DPH6, DPM1, DSP, DUSP22, DYNC2I1, EFCAB7, EHMT1, EIF2AK2, EIF2S2, EIF3I, EIF4EBP2, EMD, ENGASE, ENHO, EP300, EPB41L2, EPN1, EWSR1, FAM234A, FANCL, FARP2, FBXO32, FBXO44, FBXW2, FKBP3, FKBP4, FLVCR1, FMNL2, FNBP4, FRS2, FSTL5, G3BP1, GARRE1, GATC, GBE1, GCC2, GCDH, GGNBP2, GIGYF1, GIGYF2, GLUL, GLYR1, GNAI3, GNB5, GNL2, GOLGA6L10, GORASP2, GPALPP1, GPATCH8, GPBP1, GPBP1L1, GSR, GTF2E1, GTF2F1, GTF2H2, GTF2I, GTPBP2, HARS2, HDDC3, HEATR6, HECTD1, HELQ, HELZ2, HERC2, HINFP, HMG20B, HMGB1, HMGB3, HMGN1, HMGN2, HNRNPH3, HNRNPK, HNRNPM, HNRNPR, HOOK2, HPS4, HSP90AB1, HSPA4L, HUWE1, ICE1, IFT172, IFT38, IK, IL17RC, ILRUN, IMMP1L, ING5, IPO7, IPO9, ITGB5, JARID2, KAT6B, KAT8, KCTD13, KDM5C, KHDC4, KIAA2013, KLF7, KLHL24, KMT2C, KMT2D, KMT2E, KRT10, LAMB2, LAMTOR3, LARP4B, LARP7, LIAS, LIN7B, LMBRD1, LNPEP, LRCH3, LRP10, LRPPRC, LRR1, LRRC58, LSM14A, LTA4H, MACROH2A1, MAEA, MAF1, MANEA, MAP1LC3A, MAP4K4, MBOAT7, MCUR1, MECP2, MED10, MED4, METTL17, METTL26, MFAP1, MFSD11, MGRN1, MIER3, MLEC, MLXIP, MOB4, MORF4L1, MORF4L2, MRE11, MRFAP1, MRNIP, MRPS23, MRPS5, MSH6, MTAP, MTCH1, MTF2, MTMR12, MTPN, MXD4, N4BP2L2, NAE1, NAPRT, NAT10, NAV2, NBPF1, NCOA4, NCOR2, NDFIP1, NDUFB11, NEK7, NEMF, NFATC2IP, NFE2L1, NFKB2, NFX1, NNT, NOL7, NPEPL1, NSD1, NSRP1, NUCB1, NUDT18, NUDT2, NUDT6, OAZ2, OGDH, OGFR, OS9, OSER1, PA2G4, PABPN1, PAIP1, PARG, PCNP, PCYOX1, PDCD6IP, PDE4DIP, PDS5A, PEG10, PELP1, PEX13, PEX2, PFDN4, PHC3, PHF12, PIGBOS1, PLCB1, PLEC, PLEKHA1, PLEKHH1, PLIN2, PNISR, PNN, PNPLA8, PNRC2, POGZ, POLDIP3, POLM, POLR2A, POTEI, POU2F1, PPIG, PPIL1, PPM1K, PPP1CB, PPP1R12B, PPP2CB, PPP2R5E, PPP4R3A, PRDX3, PRKAG1, PRKD3, PRKRA, PRP4K, PRPF18, PRPF38A, PRPF6, PSMA4, PSMA7, PSMD14, PSMD9, PSME1, PSMG2, PTBP1, PTP4A1, PTPRA, PTPRF, PURA, PUS7L, PYGB, PYURF, R3HDM2, RAB6A, RAB9A, RABL2B, RANBP9, RB1CC1, RBBP4, RBBP5, RBCK1, RBFA, RBM25, RBM26, RBPJ, RC3H1, RGL1, RHOU, RIOK3, RMP64, RNF170, RNF213, RNF220, RNF7, RNMT, RNPC3, RPAP2, RPL21, RPN2, RPP30, RPRD1A, RPS26, RPS6KB1, RPS8, RRM2B, RSAD1, RUFY2, S100A13, SALL1, SAMD9, SAP30BP, SAP30L, SBNO1, SCAPER, SCARB2, SCD5, SCPEP1, SCYL1, SDF4, SEC11A, SEC22C, SELENOI, SEPTIN7, SERINC3, SERP1, SERPINB6, SESN3, SF3A1, SIL1, SINHCAF, SIRT5, SLC35A5, SLC35E3, SLC39A13, SLC4A1AP, SLC7A6OS, SLU7, SMAD1, SMC3, SMCHD1, SMIM7, SNX16, SNX2, SNX24, SNX27, SON, SOX5, SPAG4, SPECC1, SPECC1L, SPG11, SRP9, SRRM1, SRRM2, SRRT, SRSF11, SRSF4, SSBP4, SSR3, STAG1, STK39, STK4, STT3B, SUGP2, SUN1, SUPT5H, SYF2, SYNE2, TAF15, TAOK1, TBC1D7, TBCK, TBP, TCEA2, TCEAL8, TCF12, TCP11L1, TCTN3, TDRD3, THRAP3, THUMPD1, THUMPD3, TIAM2, TIMM10, TLE4, TLN1, TMED10, TMED4, TMED7, TMEM115, TMEM128, TMEM176A, TMEM181, TMEM184C, TMEM256, TMEM33, TMEM50A, TMF1, TMTC3, TNK2, TOB1, TOP2B, TOP6BL, TOPORS, TP53BP1, TP53INP1, TPM1, TPP1, TRAK1, TRAPPC10, TRAPPC2, TRIM27, TRIM28, TRIM44, TRPC4AP, TSC2, TSC22D1, TSLIG3B, TTC1, TTC19, TTC32, TTC5, TUT1, TWF1, UBB, UBE2A, UBE2E2, UBR1, UBR5, UFC1, UFL1, UNC50, UQCRC1, URI1, USO1, USP31, USP34, USP8, UTP14C, VANGL1, VDAC2, VEZT, VIRMA, VMP1, VPS33A, VPS35, VPS36, WASF2, WDR59, WDR6, WDR73, XPC, XRCC1, XRRA1, YTHDC1, YTHDF1, ZBTB16, ZBTB44, ZBTB48, ZC2HC1C, ZC3H6, ZC3H7A, ZDHHC12, ZFP62, ZFP91, ZFYVE16, ZNF224, ZNF225, ZNF264, ZNF33A, ZNF35, ZNF350, ZNF394, ZNF428, ZNF446, ZNF518A, ZNF532, ZNF544, ZNF75A, ZNF780A, ZNHIT3, ZRANB2

Column: media-2.xlsx-Peturb_scMageCK_UpReg_C6orf106-DE_Genes
Genes (41): ACSL5, ADCK5, BIN3, BTN2A2, CASP7, CCDC159, CHIC1, CLCF1, CTNNAL1, CYP51A1, FAM149A, FBXL16, GAL3ST1, GJB2, HSPE1, ID1, IER2, IFTAP, IL4R, INPP1, MRPL40, NELL2, NFKBIA, NINJ1, PIM3, PITPNM2, PLEKHG3, PNPLA4, PRR36, PTDSS2, SDC4, SEMA4G, SGTA, SMAGP, SMIM26, ST6GALNAC4, TMT1B, UBE2D4, WFS1, ZFAND1, ZNF641

Column: media-2.xlsx-Peturb_scMageCK_DReg_GPAM-DE_Genes
Genes (139): AARSD1, ALS2, ANKRD17, ANKRD29, AP3D1, ARHGEF10L, ASB13, BCL2L13, CARM1, CCDC90B, CD82, CDC26, CDIP1, CENPX, CEP170B, CHST11, CLBA1, CLYBL, COPG1, CORO1B, COX6C, COXFA4, CTDSPL, DENR, DGKD, DNMT1, DUSP22, DYRK1B, EFCAB14, EIF5A, EP300, FAM241A, FBXO7, FCSK, FLVCR2, FN1, FOCAD, GAS6, GFOD2, GOLGA6L9, GOLGA8B, GOLT1B, HIPK2, HMGB3, HOMER3, HPS4, HSPB1, HUS1, IFFO1, ING2, IVD, KCTD13, KDM1B, KIFC2, KNSTRN, LCA5L, LIAS, LONRF2, LTBP3, LYST, MBIP, MIER3, MIOS, MIS12, MORC2, MRFAP1, MRPL18, MRPL35, MRPS14, MXRA7, NCAPD2, NDUFB3, NDUFC1, NFATC2IP, NFATC3, NFRKB, NPC1, NPR1, NSRP1, NUDT3, OCRL, PARD3B, PCBD2, PCDHB4, PDCL3, PDGFA, PDPN, PGAP3, PJVK, PLK2, POLI, POLR1F, POTEI, PPIG, PPIP5K1, PRR14, PSCA, PTGR2, RARS2, RDH5, RPP25L, SCGN, SELENOI, SH3BGRL, SLC16A2, SLC27A3, SLC29A4, SLC43A1, SLC44A5, SLCO3A1, SNAI2, SNRNP25, SPRYD7, SSR3, STAC2, STEEP1, STK4, TAF2, TAP1, TCEAL4, TCIRG1, TET1, THOC7, THRA, TLE4, TMEM208, TMEM38A, TTC23, UBE3D, WSB2, YAF2, ZBED3, ZNF175, ZNF35, ZNF442, ZNF557, ZNF69, ZNF75A, ZNF778

Column: media-2.xlsx-Peturb_scMageCK_UpReg_GPAM-DE_Genes
Genes (265): ABTB1, ACVR2B, ADAMTS7, ADARB1, ALDH7A1, ANKRD54, ANKRD6, ANO8, APEX2, ARL16, ARL5A, ARMCX4, ATG13, ATG3, ATP8B2, AVPI1, B4GALT4, BAG4, BARD1, BCORL1, BLOC1S4, BORCS5, BRD1, BTF3L4, C1orf74, C5orf22, CAMKK2, CAPN10, CARHSP1, CCDC126, CCT3, CCT4, CDC42EP2, CDKN1B, CDR2, CHMP1A, CHN1, CHST12, CIAO1, CLIP4, CLRN3, CNOT4, COL4A1, CREBL2, CT45A10, CUL4A, CXXC5, CYB5D1, CYFIP2, DCAF1, DDIT4, DDX49, DDX56, DENND2D, DENND4B, DGCR6, DHODH, DLC1, DLD, DNAJB11, DNAJB9, DNAJC1, DNAJC21, DNAJC28, DNAJC3, DNAJC30, DOLPP1, DPF3, DPY19L2, DUSP11, DYM, ECI1, ECM2, EEF1AKMT1, EEFSEC, EIF2AK3, EIF2B1, EPHB4, ERI2, ETV3, EVL, EXT1, EYA3, FADS3, FAM193A, FAM219A, FANCB, FBXL8, FBXO46, FKBP8, FKRP, FOS, FTSJ3, FZD6, GADD45G, GATAD1, GGT7, GMPS, GNL1, H1-4, HDAC5, HEATR5B, HELZ, HIRIP3, HM13, HNRNPH2, HSPA13, IRAK2, KATNIP, KIRREL1, KLHDC3, KLHDC8B, KLHL29, KRTCAP3, KSR1, LEMD3, LIMS1, LRRC1, LRRC8B, LRRFIP2, MAPK7, MATCAP2, MBD5, MCM4, MCRIP1, MED21, MED24, MED7, METTL2A, METTL3, MMP15, MORC3, MRPL49, MRPL55, MSL2, MTMR6, NBEA, NCK1, NCOA1, NDC1, NDST1, NFKBIB, NMD3, NOC2L, NOL12, NOLC1, OBI1, OGG1, OSR2, OTULIN, PACRGL, PANK4, PARP8, PCSK7, PDE4A, PELI3, PES1, PHF11, PHF23, PIK3C2B, PNKP, PNMA6A, PODXL, PPID, PPP1R37, PRKAA1, PRKAB1, PSMC1, PUSL1, RAB11B, RAB11FIP3, RAB2B, RAPGEF6, RARA, RASAL2, RBM5, RBP5, RCBTB1, RHOT2, RICTOR, RNF141, RNLS, RPL26L1, SATB1, SCN9A, SCRN2, SEMA3A, SENP8, SF3A2, SH3GLB1, SH3YL1, SLC23A2, SLC25A45, SLC29A1, SLC35A1, SLC5A3, SLC66A1, SLX9, SMARCA2, SMIM15, SNUPN, SNW1, SPPL2B, ST3GAL1, STRAP, STX7, SWT1, SYS1, TADA2A, TANC1, TARS1, TBC1D19, TGFA, TJAP1, TKT, TM2D3, TM9SF1, TM9SF4, TMEM11, TMEM120A, TMEM161B, TMEM268, TMEM50B, TNK1, TRAF4, TRIM66, TRIR, TRUB2, TSEN54, TSPAN10, TTC17, TTC8, TTLL5, TUBGCP2, TYW5, U2AF1, UBA3, UBE2J2, UBQLN2, VTI1A, WRAP53, ZBTB40, ZBTB5, ZC3H12C, ZCCHC3, ZMYM1, ZMYM6, ZNF136, ZNF223, ZNF277, ZNF350, ZNF443, ZNF473, ZNF561, ZNF584, ZNF598, ZNF622, ZNF623, ZNF641, ZNF672, ZNF771, ZNF772, ZNF789, ZNRD2, ZSCAN12
